Paper: PMC11520811
Source: Rummagene, which extracts columns of genes from supplementary tables. Genes are given as human symbols even where the study used another organism, and not in the table's order.

Column: 12967_2024_Article_5621.nxml-Table_3-Gene; 12967_2024_Article_5621.nxml-Table_4-Gene
Genes (7): AKT1 FLT1 G6PC1 INSR IRS1 PCK2 SLC2A2
